Paper: PMC10331440
Source: Rummagene, which extracts columns of genes from supplementary tables. Genes are given as human symbols even where the study used another organism, and not in the table's order.

Column: Cell-J-25-418.pdf-3-Gene
Genes (10): CCR3, RNASE2, PRSS33, IL5RA, KIT, SIGLEC8, CPA3, SLC29A1, GATA2, OLIG2
